Paper: PMC11895564
Source: Rummagene, which extracts columns of genes from supplementary tables. Genes are given as human symbols even where the study used another organism, and not in the table's order.

Column: KJM2-40-744.nxml-TABLE_1-Gene_name
Genes (13): ANO1, DUOX1, DUOX2, DUOXA1, DUOXA2, IYD, KMT2D, SLC26A2, SLC26A4, SLC5A5, TPO, TSHR, ZBTB20

Column: KJM2-40-744.nxml-TABLE_1-Gene_name_1
Genes (12): CDCA8, EYA1, FGF1, FGF2, GLIS3, HAND2, HES1, HOXA3, JAG1, NTN1, THRB, TUBB1

Column: KJM2-40-744.nxml-TABLE_1-Gene_name_2
Genes (12): GATA6, KDM6A, MC2R, MRAP, NNT, PLAA, PRKAR1A, STAR, TBC1D24, THRA, TONSL, TRAPPC9

Column: KJM2-40-744.nxml-TABLE_1-Gene_name_3
Genes (13): ATP6V1B2, B3GLCT, BCL2L1, FGF8, FOXE1, HHEX, PAX8, TBX1, TG, TRPC4AP, TSHB, TXNRD2, YRDC
